Paper: PMC10302540 (part 5 of 19)
Gene lists read by software from the paper's tables and supplementary files (Rummagene). Names were converted to human gene symbols, whatever the organism studied; row order is not kept.

Column: mmc10.xlsx-G1_Positive-Names_of_the_transcripts_with_Gi1_0_02
Caption: Table S10
Genes (219): A2ML1, ABCA12, ABTB3, ACP7, ADAM23, ADGRF4, ADH7, AKR1B10, AKR1B15, AKR1C2, ALDH3A1, ALDH3B2, ANXA8, ARTN, AURKB, B4GALNT4, BIRC5, BMP7, BNC1, BUB1B, C12orf56, CA9, CACNA1B, CALB1, CALML3, CALML5, CAPNS2, CDC20, CDC45, CDHR1, CEL, CENPA, CERS3, CKMT1B, CLCA2, CLCA4, CNTNAP2, COL11A1, COL17A1, COL4A6, COL7A1, CPA4, CSTA, CTSV, CYP26A1, CYP4F11, CYP4F3, DAPL1, DEPDC1, DLGAP5, DLK2, DLX1, DLX5, DLX6, DMRT2, DMRT3, DQX1, DSC3, DSG1, DSG3, DUSP9, E2F7, EN1, EXO1, FAM131C, FAM181B, FAT2, FBN2, FGFBP1, FOXD1, FOXE1, FOXM1, FOXN1, FST, GABRA3, GABRR1, GAL, GBP6, GDA, GJA3, GJB2, GJB3, GJB4, GJB5, GJB6, GPR87, GPX2, GRHL3, HAP1, HEPHL1, HJURP, HMGA2, HOXA10, HOXA11, HOXC13, HOXD10, HOXD11, HR, IGF2BP1, IGF2BP3, IGFL1, IGSF11, IL20RB, IL36G, IL36RN, IVL, KCNG1, KIAA1549L, KIF18B, KIF4A, KLK6, KLK8, KREMEN2, KRT13, KRT14, KRT15, KRT16, KRT17, KRT5, KRT6A, KRT6B, KRT6C, KRT75, LGALS7, LGALS7B, LY6D, LY6G6C, LYLDT1, LYPD3, MAGEA6, MCM10, MELK, MMP1, MMP10, MMP12, MMP3, MYBL2, NECTIN1, NIPAL4, NKAIN2, NTRK2, NTS, NUF2, NXPH4, PADI3, PBK, PCDH19, PGLYRP3, PI3, PITX1, PKP1, PNCK, POLQ, PPP2R2C, PRAME, PSAT1, PTHLH, PTPRZ1, RAD54L, RAET1L, RHCG, RHOV, RIMS2, RNASE7, S100A2, S100A7, S1PR5, SACK1B, SACK1C, SACK1D, SACK1F, SBSN, SERPINB13, SERPINB2, SERPINB3, SERPINB4, SERPINB5, SERPINB7, SH2D5, SHOX2, SLC2A1, SLC39A2, SLC5A12, SLC6A15, SLC6A8, SNX31, SOST, SOX15, SOX2, SOX21, SPRR1A, SPRR1B, SPRR2A, SPRR2D, SPRR2F, SPRR3, SYT14, TENM2, TFAP2A, TICRR, TMEM40, TMPRSS11D, TNS4, TP63, TPX2, TRIM29, TROAP, TTK, UBE2C, UCN2, UGT1A6, UGT1A9, UPK1B, USH1G, VSNL1, WDR72, ZIC2, ZIC5, ZNF488

Column: mmc10.xlsx-G2_Negative-Names_of_the_transcripts_with_Gi2_-0_02
Caption: Table S10
Genes (348): A2ML1, AADAC, ABCA13, ABCA8, ABI3BP, ACADL, ACKR1, ACP7, ADAM23, ADAMTS15, ADAMTS8, ADCY2, ADGRL3, ADH1B, ADH7, ADRB2, AFF2, AGER, AGTR2, ALDH3A1, ALKAL2, ALOX12, ALOX15, ANGPTL7, ANKRD1, ANKUB1, ANXA8, ANXA8L1, AQP10, ARK2C, ATP12A, ATRNL1, BCHE, BDNF, BMP7, BMPER, BMX, BNC1, BTNL9, C10orf67, C1orf87, C7, CA4, CACNA1B, CACNA2D1, CACNA2D3, CALB2, CALML3, CALML5, CAPNS2, CASQ2, CAV1, CCDC141, CCDC190, CCNA1, CD300LG, CD36, CDH13, CDHR1, CERS3, CES1, CHP2, CHRM1, CHRM3, CHST9, CIMIP1, CLCA2, CLCA4, CLDN16, CLDN18, CLXN, CNTFR, CNTN1, CNTN6, CNTNAP3, COL4A5, COL4A6, COL6A6, COLGALT2, CPA3, CRYAB, CSF3, CSMD1, CSTA, CTTNBP2, CYP2F1, CYP2S1, DACH1, DAPL1, DCC, DENND2C, DES, DMBT1, DMRT2, DNAH9, DNAI2, DNASE1L3, DRC11, DSC3, DSG1, DSG3, DST, DUOX1, DUOX2, DUOXA1, ECRG4, EMILIN3, EN1, EPHB6, ERICH3, F11, FABP4, FABP5, FAM107A, FAM181B, FAM216B, FAT2, FAT3, FBN2, FCN3, FEZ1, FGF2, FGFBP1, FGFBP2, FGFR2, FGFR3, FHL1, FLG, FMO2, FOSB, FOXE1, FOXN1, FRAS1, FST, FXYD1, GABRP, GBP6, GDA, GFRA1, GHR, GJB4, GJB5, GJB6, GPC3, GPIHBP1, GPM6A, GRIA1, HAP1, HAS3, HBA1, HBB, HES2, HHIP, HOATZ, HR, HSPB3, IGSF10, IL1A, IL33R, INSYN1, IRX1, IRX6, ITLN2, IVL, KCNA4, KCNE1, KCNG1, KCNJ16, KLF4, KLHL13, KLK10, KLK5, KLK7, KRT1, KRT13, KRT14, KRT16, KRT17, KRT23, KRT4, KRT5, KRT6A, KRT6B, KRT6C, KRT75, LAMA3, LGALS7, LGALS7B, LGI3, LPAR3, LRRC4, LY6G6C, LYLDT1, MAPK10, MAPK4, MCC, MCEMP1, MDGA1, MFAP4, MGAT3, MME, MMP10, MRAP2, MYH11, MYOC, NAP1L2, NCKAP5, NDRG4, NEFL, NELL2, NGFR, NOS1, NOS2, NRG1, NRXN1, NSG1, NTRK2, NTS, NUDT10, NUDT11, OGN, OLFM1, OXGR1, P2RY1, P3H2, PACRG, PADI3, PAK5, PCARE, PCDH15, PCDH19, PCSK9, PCYT1B, PENK, PGAP4, PHLDB2, PI16, PI3, PKP1, PLA2G3, PLCB4, PPP4R4, PRIMA1, PRKG2, PRSS12, PTN, PTPRQ, PTPRT, PTPRZ1, RADX, RAET1L, RGS6, RGS9, RHCG, RNASE7, ROBO2, RSPO1, RSPO2, RXFP1, S100A12, S100A7, S100A8, S1PR5, SACK1B, SACK1C, SBSN, SCD5, SCGB1A1, SCN4B, SDK2, SELE, SEMA3D, SEMA6A, SEMA6D, SERPINB13, SERPINB2, SERPINB3, SERPINB4, SERPINB5, SERPINB7, SERTM1, SFRP1, SFRP5, SFTPC, SGCG, SH3GL3, SLC27A6, SLC39A2, SLC6A15, SLC6A4, SLCO1A2, SLIT2, SLIT3, SLITRK2, SNCA, SNX31, SOST, SOSTDC1, SOX5, SOX7, SPRR1A, SPRR1B, SPRR2A, SPRR2D, SPRR3, ST6GALNAC2, ST8SIA6, STOML3, STXBP6, SVEP1, SYN2, TBX3, TCEAL2, TEKT1, TENM2, TGFBR3, TGM1, TGM3, TINCR, TMEM100, TMEM190, TMEM40, TMPRSS11D, TMTC1, TNNT3, TP53AIP1, TP63, TPRG1, TRHDE, TRIM29, TRPV6, TSLP, TSPAN18, TSPAN7, UGT1A6, UPK1B, UPK3B, UST, VEGFD, VIT, VSNL1, WIF1, WNT2B, WNT3A, WNT7A, WSCD2, XG, ZBTB7C

Column: mmc10.xlsx-G2_Positive-Names_of_the_transcripts_with_Gi2_0_01
Caption: Table S10
Genes (658): ABCC2, ABCC3, ABHD11, ACHE, ACOX2, ACP6, ACSL5, ACY3, ADAM8, ADCK5, ADM2, ADPRHL1, AGMAT, AGR2, AGT, AJM1, AKR7A3, AKR7L, ALKAL1, ALPK3, AMBP, ANGPTL4, ANKRD34B, ANLN, ANO7, ANO9, ANTKMT, ANXA9, AQP7, ARHGEF16, ARHGEF38, ARHGEF39, ARSL, ARX, ASCL1, ASPHD1, ASPM, ASPNAT, ATAD3B, ATAD3C, ATP10B, ATP11A, ATP1B1, ATP6V0A4, ATP6V1C2, AURKA, AURKB, B3GNT3, B3GNT6, BARX1, BCL2L15, BCO1, BEAN1, BHLHA15, BHMT2, BIRC5, BPHL, BPIFA1, BRSK2, BSPRY, BUB1, BUB1B, C1orf210, C1orf53, C1orf56, C2CD4A, C2CD4D, C2orf15, C4BPB, C9orf152, CABP4, CABYR, CALCA, CAPN12, CAPN5, CAPN8, CARD14, CASKIN1, CATSPERB, CBLC, CBX8, CCDC150, CCDC154, CCDC169, CCDC183, CCNB1, CCNB2, CCNE1, CCNI2, CCNJL, CCNO, CCNP, CD2AP, CDA, CDC20, CDC25C, CDC45, CDC6, CDCA3, CDCA7, CDCA8, CDH15, CDH17, CDK2AP2, CDKN3, CDT1, CEACAM1, CEACAM5, CEACAM6, CELF4, CELF5, CELSR3, CENPA, CENPF, CEP55, CFB, CGN, CGREF1, CHDH, CHRNA5, CHRNA9, CHRNB1, CILP2, CIT, CKM, CLCF1, CLDN10, CLDN3, CLDN4, CLDN6, CLDN7, CLDN9, CNGA3, COL10A1, COL11A1, COL25A1, COXFA4L3, CP, CPLX1, CPNE4, CPNE7, CPS1, CRABP2, CRACR2B, CREB3L4, CRLF1, CRYGN, CST1, CTH, CTHRC1, CYP24A1, CYP27B1, CYP2D6, DBNDD1, DCST2, DDAH1, DDIT4L, DECR2, DEPDC1, DEPDC1B, DEPTOR, DLGAP5, DLL3, DMBX1, DMGDH, DNAH14, DNAH2, DNAJB13, DNAJC12, DNAJC22, DNASE1, DNTTIP1, DPP4, DRC10, DRC8, DUSP23, DUSP4, DYNC2I2, E2F5, E2F8, ECEL1, EEF1A2, EFNA4, EFNA5, EGF, ELFN2, EMB, EME1, ENO3, ENPP3, ENTPD8, EPCAM, EPHA10, EPHX3, EPHX4, EPN3, ERBB2, ERBB3, ERRFI1, ESPL1, ETV4, EXO1, EYS, FA2H, FAM177B, FAM178B, FAM53A, FBXO16, FGA, FGB, FGG, FGL1, FMO5, FN3K, FOXA1, FOXA3, FOXJ1, FRMD5, FSCN2, FUT2, FUT3, FUT6, FUT9, GADD45G, GAL3ST1, GALE, GALM, GCNT3, GDF15, GDPD1, GFAP, GFPT1, GFRA3, GFUS, GJB1, GLB1L2, GLB1L3, GLDC, GLOD5, GNPNAT1, GOLGA7B, GOLM1, GOLT1A, GPR35, GPR37, GPR39, GPT, GPT2, GRB14, GREB1L, GRID2IP, GRIN1, GSDMB, GYG2, H2AC17, H2AC18, H2BC15, H2BC5, H4C14, HABP2, HAL, HAVCR1, HCAR1, HCN3, HES6, HGD, HGFAC, HHIPL2, HID1, HJURP, HKDC1, HMGB3, HMMR, HNF1A, HNF1B, HNF4G, HOXB9, HPDL, HPN, HS6ST2, HSF4, HSH2D, HSPB9, HTR1D, HTR3A, ICA1, IER5L, IGFBPL1, IL17C, INHA, IQGAP3, IRF7, ISG15, ITPKA, ITPRID1, IYD, JPT1, JSRP1, KBTBD12, KCNG2, KCNK5, KCNN4, KCNQ3, KDELR3, KIF12, KIF14, KIF15, KIF18B, KIF20A, KIF26B, KIF2C, KIF4A, KIFC1, KISS1, KISS1R, KLHDC7A, KLHL35, KPNA7, KRT18, KRT7, KRT8, KRT80, KRT81, KRT83, KRT86, KRTAP4-1, KRTAP5-1, KRTCAP2, KRTCAP3, LAPTM4B, LBX2, LCN12, LCN2, LCT, LGR4, LGSN, LHFPL5, LLGL2, LMO3, LONRF3, LPCAT1, LRRC20, LRRC26, LRRC31, LYPD1, MACC1, MAGIX, MAMDC4, MANEAL, MANF, MAP7D2, MARCKSL1, MAST1, MB, MC1R, MCM10, MCRIP2, MDK, ME3, MEIOC, MELK, MESP1, MEX3A, MFSD6L, MGST1, MIOX, MISP, MLPH, MMP15, MMP17, MND1, MNX1, MROH6, MSANTD1, MSH5, MSLN, MST1R, MUC1, MUC13, MUC16, MUC20, MUC21, MUC5B, MYBL2, MYBPH, MYEOV, MYO7A, NAPSA, NCAPG, NDC80, NEIL3, NEK2, NFE2, NICOL1, NKX2-1, NME1, NME4, NMNAT2, NMU, NOX1, NOXA1, NPC1L1, NPW, NQO1, NR2F6, NT5E, NTHL1, NUF2, NUP210L, OAZ3, OCIAD2, OCLN, ONECUT1, ONECUT2, OR51E1, ORC6, ORM2, OVGP1, P2RY6, PABPC1L, PAEP, PAFAH1B3, PAH, PBK, PCDHA1, PCDHA11, PCLAF, PCP4, PCSK1N, PDIA2, PDIA4, PERM1, PGAP6, PGGHG, PHKA1, PHLDA2, PIMREG, PIP5KL1, PITX2, PKD1L2, PKIB, PKMYT1, PLA2G10, PLA2G4A, PLEK2, PLEKHA6, PLEKHB1, PLEKHN1, PLK1, PLPP2, PLS1, PNKD, PODXL2, POLE2, PON1, PON2, PON3, POU3F2, PPP1R14B, PPP1R14D, PPP1R35, PPP1R9A, PROC, PRR15L, PRR19, PRSS50, PRSS8, PTGES, PTPRH, PYCR1, QPCT, QPRT, QTGAL, RAB15, RAB17, RAB19, RAB26, RAC3, RAD54L, RAMP1, RASAL1, RASD1, RASGEF1A, RBBP8NL, RBM47, RCC1, RDM1, RECQL4, REEP6, RGL3, RGS17, RHBDL1, RHBDL2, RHBG, RHCE, RHPN1, RHPN2, RNF183, RNF212, RNFT2, RORC, RPGRIP1, RPH3AL, RRM2, RTBDN, RTN4RL2, S100P, SACK1A, SAMD10, SAPCD1, SAPCD2, SAXO5, SBK1, SCG5, SCNN1A, SDSL, SERINC2, SFTA2, SFXN4, SGK2, SGO1, SIX1, SKA3, SLC16A14, SLC17A9, SLC1A7, SLC25A10, SLC26A1, SLC27A2, SLC29A2, SLC29A4, SLC34A3, SLC35F2, SLC39A4, SLC39A5, SLC41A2, SLC44A4, SLC50A1, SLC52A2, SLC6A3, SLC7A10, SLCO5A1, SLFN13, SMC1B, SMIM24, SMPDL3B, SNTB1, SOHLH2, SOX4, SP5, SPAG4, SPAG5, SPDEF, SPINK1, SPIRE2, SPP1, SPSB2, SPTB, SRCIN1, SRD5A3, SRMS, SRPK3, SSR4, ST3GAL5, ST6GALNAC1, STARD10, STK31, STK32A, STPG3, STRIP2, STX1A, SYCE1L, SYNE4, SYNGR3, SYNGR4, SYT12, SYT7, TAT, TBX15, TDRKH, TEDC2, TEKT5, TERT, TESC, TFF1, TFF3, TFPI2, TFR2, THPO, TJP3, TK1, TLCD1, TLE6, TM4SF4, TMC5, TMED6, TMEM125, TMEM184A, TMEM45B, TMEM52, TMEM59L, TMEM61, TMEM62, TMEM63C, TMEM92, TMPRSS6, TMT1B, TNFRSF10C, TNNC2, TNNI3, TONSL, TOP2A, TOX3, TPX2, TRAF4, TRIM15, TRIM31, TRIM46, TRIM54, TROAP, TRPM8, TRPV1, TSACC, TSPAN8, TTC39A, TUBB3, TXNDC17, UBE2C, UBE2T, UCN, UHRF1, UMODL1, UNC5CL, UPK3A, UQCC2, VGF, VIL1, VSIG1, VSTM2L, VWA1, WDR86, WFDC10B, WFDC2, WFDC3, WNT3, XAGE1B, XDH, XKR9, XKRX, YBX2, ZDHHC9, ZNF239, ZNF681, ZNF692, ZNF695, ZSCAN16, ZWINT, ZYG11A

Column: mmc10.xlsx-G3_Negative-Names_of_the_transcripts_with_Gi3_-0_02
Caption: Table S10
Genes (330): ADAM12, ADAM19, ADAM8, ADAMDEC1, ADAMTS12, ADAMTS16, ADAMTS2, ADAMTS4, ADGRF4, AIM2, ALOX5AP, ALPK2, APCDD1L, AQP9, ARL14, ASPN, BCL2A1, BEAN1, BICC1, BMAL2, C1QA, C1QB, C1QC, C3AR1, C5orf46, CALHM6, CATSPER1, CCDC80, CCL11, CCL13, CCL18, CCL19, CCL21, CCL3, CCL3L1, CCL4, CCL4L2, CCL5, CCL7, CCL8, CCN4, CCR1, CCR2, CCR4, CCR5, CCR8, CD14, CD163, CD180, CD2, CD209, CD27, CD28, CD3D, CD3G, CD53, CD70, CD79A, CD80, CD84, CD86, CDA, CDH3, CILP, CLEC4A, CLEC4D, CLEC4E, CLEC5A, CLMP, CMKLR2, COL10A1, COL11A1, COL12A1, COL15A1, COL1A1, COL1A2, COL22A1, COL3A1, COL5A1, COL5A2, COL6A3, COL8A1, COMP, COXFA4L3, CPXM1, CPZ, CRABP2, CRTAM, CSF1R, CSF2, CSF2RA, CSMD2, CST1, CST6, CTHRC1, CTLA4, CTSK, CXCL10, CXCL11, CXCL13, CXCL5, CXCL8, CXCL9, CXCR6, CYBB, CYP1B1, CYP24A1, DACT1, DIO2, DOK5, DPT, EPSTI1, EPYC, EREG, EVI2A, F13A1, F5, FAP, FBN1, FCAR, FCER1G, FCGR1A, FCGR2A, FCGR2B, FCGR2C, FCGR3A, FCGR3B, FCRL5, FCRLA, FDCSP, FGL2, FHL2, FMO1, FN1, FNDC1, FOLR2, FOXP3, FPR1, FPR2, FPR3, FYB1, G0S2, GAS1, GBP1, GBP5, GFPT2, GJB2, GJB3, GPC6, GPR176, GPR183, GPR34, GPR68, GPR84, GPR87, GREM1, GUCA1A, GXYLT2, GZMA, GZMB, GZMH, GZMK, HAPLN3, HAS2, HAVCR2, HLA-DQA1, HLA-DQA2, HSD11B1, ICOS, IFNG, IGFL2, IGSF6, IL12RB1, IL12RB2, IL1A, IL1B, IL21R, IL22RA2, IL2RA, IL2RB, IL32, IL4I1, IL7R, INHBA, ISLR, ITGA11, ITGAM, ITGB2, ITGB3, ITK, JCHAIN, KCNN4, KLHDC7B, KLRC1, KLRC2, KRT14, KRT16, KRT6A, KRT6B, L1CAM, LAIR1, LAMC2, LAPTM5, LCP2, LGALS1, LILRA3, LILRA5, LILRB1, LILRB2, LILRB4, LOX, LOXL2, LRRC15, LY6D, LYZ, MCHR1, MEDAG, MFAP5, MILR1, MMP1, MMP11, MMP12, MMP13, MMP2, MMP3, MMP7, MMP9, MNDA, MRC1, MS4A4A, MS4A6A, MSR1, MXRA5, MYEOV, NCKAP1L, NETO1, NIPAL4, NLRP3, NOX4, NT5E, OLFML2B, OMD, OSM, P2RY10, P2RY6, PAEP, PCDH7, PDCD1, PDCD1LG2, PIK3CG, PLA2G2D, PLA2G7, PLAU, PLEK, PLPP4, PLXNC1, PODNL1, POSTN, PRRX1, PTAFR, PTPN22, PTPRC, PTPRN, RFLNA, RGS18, RNASE2, RSPO3, S100A7, S100A8, S100A9, S100B, SAA1, SAA2, SACK1A, SAMSN1, SERPINB7, SERPINE1, SFRP2, SFRP4, SH2D1A, SIGLEC10, SIGLEC12, SIGLEC5, SIGLEC7, SIGLEC9, SIRPG, SIT1, SLAMF1, SLAMF6, SLAMF7, SLAMF8, SLC2A5, SPP1, SRGN, SRPX2, SULF1, SYNDIG1, SYT12, TDO2, TFEC, TFPI2, TGFBI, THBS2, THY1, TIGIT, TLR8, TM4SF19, TMEM156, TNC, TNFAIP6, TNFRSF17, TNFRSF9, TNFSF13B, TNFSF4, TNFSF8, TNIP3, TNNT1, TRAT1, TRPA1, TWIST1, UBD, VCAM1, VCAN, VNN1, VSIG4, WNT2, WT1, XAGE1B, XIRP1, ZBP1

Column: mmc10.xlsx-G3_Positive-Names_of_the_transcripts_with_Gi3_0_02
Caption: Table S10
Genes (88): ABCC8, ACADL, ADGRV1, ADH1C, ADH7, AKR1C1, AKR1C2, ALDH1A1, ALDH3A1, ALOX15, AMBP, AQP5, ASCL1, ATP6V1B1, BNIPL, CACNA1B, CACNA2D2, CAPN9, CDH26, CDHR3, CEL, CHGA, CHST9, CLDN8, CPLX2, CYP4B1, CYP4F11, CYP4F3, DACT2, DDC, DLEC1, ELAPOR1, ELF5, ENO3, EPHA7, ERICH5, EVPLL, FBN3, FREM2, FYB2, GFRA3, GGT6, GLS2, GPC3, GPX2, GSTA1, GSTA2, HIF3A, HMGCS2, HS3ST6, KCNH8, KCNJ11, KIF1A, KLF15, KLK11, LGALS4, LGI3, LONRF2, MRAP2, MSI1, MSMB, MYH7B, NELL1, NTS, ODAD1, PCSK2, PGC, PLA2G3, PLA2G4F, PLPPR1, PRMT8, PTPRT, RGS6, RIMKLA, SCGB1A1, SCGB3A2, SFTPC, SLC16A11, SLC26A5, SLC6A4, SLCO1A2, SLCO4C1, SOSTDC1, SOX2, VEGFD, WIF1, WNK2, ZDHHC11

Column: mmc10.xlsx-G4_Negative-Names_of_the_transcripts_with_Gi4_-0_02
Caption: Table S10
Genes (258): ADAM22, ADAMTS10, ADAMTS14, ADAMTS16, ADAMTS18, ADCY5, ADGRB1, ADGRB2, ALPK2, ANKRD34B, APBA2, APCDD1L, APLP1, ARHGAP33, ASCL1, ASPNAT, ASTN1, ASXL3, ATP1A3, B3GAT1, B4GALNT4, BARX1, BEND4, BLK, BMP8A, BOC, BRSK1, CACNA1B, CACNA1E, CACNA1I, CALCA, CAMK2B, CARMIL2, CCDC150, CCDC154, CD19, CD79A, CDH2, CFAP91, CHGB, CHRNA1, CHRNB2, CILP, CILP2, CLSTN2, CNTN2, COCH, COL10A1, COL11A1, COL11A2, COL19A1, COL1A1, COL22A1, COL2A1, COL5A1, COL7A1, COL9A1, COL9A2, COL9A3, COMP, CPT1C, CPXM1, CR2, CRABP1, CRACD, CSMD2, CST1, CTNND2, CXCL13, CXCR5, DCHS2, DISP3, DLL3, DPEP1, DPY19L2, DRP2, DSCAML1, EBF3, ECEL1, ELOVL2, EYA2, FAM163A, FBN3, FCRL2, FCRL3, FCRL5, FDCSP, FNDC1, FOXI3, FSD1, GALNT16, GAP43, GFRA3, GNAZ, GNB3, GNG4, GPC2, GPR156, GPR173, GREM1, GRIK3, GRIK5, GRIP2, GRM4, HAPLN4, HEPACAM2, HOXB13, HOXB8, HOXB9, HOXC10, HOXC11, HOXC4, HOXC6, HOXC9, HOXD3, IGDCC4, IGF2BP1, IGSF9B, IL17REL, INA, INSM1, ISL1, ITGA11, JPH3, JSRP1, KCNA6, KCNAB3, KCNB2, KCNH2, KCNH3, KCNH8, KCNJ10, KEL, KIF19, KIF1A, KIF5A, KIF5C, KIRREL2, KLHL14, KSR2, L1CAM, LGI2, LGR5, LHX2, LINGO1, LRRC15, MAP7D2, MEF2B, MEX3A, MMP11, MS4A1, MSI1, MYCN, MYO15B, MYT1, NCAM1, NEFH, NETO1, NEURL1, NIBAN3, NKX3-2, NPTX2, NRXN1, NRXN2, OTOF, PABPC1L, PACSIN1, PAX5, PCP4, PCSK1N, PDIA2, PEX5L, PIANP, PLEKHG4B, PNMA3, PNMA8A, PNOC, POU3F2, POU4F1, PPFIA4, PPM1E, PRAME, PRKCG, PRLR, PROM1, PROX1, PRSS50, PTCH2, PTPRN, REEP2, RET, RHBDL3, RUFY4, SALL1, SALL4, SBK1, SCG3, SCN5A, SCN8A, SCUBE3, SEMA5B, SIX2, SLC29A4, SLC38A3, SLC4A8, SLC6A17, SLC6A3, SLCO5A1, SLIT1, SMC1B, SOX11, SP8, SPIB, SPOCK1, SPSB4, SRCIN1, ST8SIA2, STRA6, STUM, SULT4A1, SV2A, SYCP2, SYCP2L, SYT13, TDRD5, TENM1, TERT, THBS2, THBS4, TLCD3B, TLR9, TMEM145, TMEM151B, TMEM200C, TMEM59L, TNFRSF13B, TNFRSF13C, TNFRSF25, TRIM46, TRO, TSPOAP1, TUBB2B, UBE2QL1, UGT3A2, UNC13A, VIL1, VWA5B2, WDR97, WNK2, WNK3, WNT10B, YBX2, ZBTB8B, ZCCHC18, ZFHX4, ZMAT4, ZNF208, ZYG11A

Column: mmc10.xlsx-G4_Positive-Names_of_the_transcripts_with_Gi4_0_01
Caption: Table S10
Genes (594): AADAC, ABHD5, ACE2, ACY1, ADGRF1, ADH1A, ADH1C, ADH5, ADH7, ADIRF, ADK, ADORA2B, AGER, AGR2, AGR3, AGRP, AGTR2, AK1, AKR1B10, AKR1B15, AKR1C1, AKR1C2, AKR1C3, ALDH3A1, ALDH3A2, ALOX15B, ALPP, AMN, ANKRD29, ANXA1, ANXA10, ANXA2, ANXA3, ANXA4, ANXA8, ANXA8L1, APOBEC3A, AQP1, AQP3, AQP4, AREG, ARL4D, ARL8B, ASPG, ASPH, ASS1, ATP13A4, ATP1B1, ATP1B3, ATP5MC3, ATP5MF, ATP5MJ, ATP5PD, ATP6V0E1, AVPI1, BAG1, BCAS1, BLVRB, BNIPL, BRI3, C16orf89, C19orf33, C1QBP, C1orf116, C4BPA, C8B, CA12, CA2, CA4, CAPZA2, CARD6, CAT, CAV1, CAV2, CAVIN2, CBR1, CBR3, CCDC190, CD300LG, CD36, CD44, CD55, CD58, CD59, CD9, CEACAM6, CES1, CFTR, CHCHD5, CHI3L2, CHIA, CHMP5, CIB1, CLCA2, CLCA4, CLDN18, CLDN7, CLDN8, CLEC3B, CLIC1, CLIC3, CLMB, CNIH1, CNIH4, CNTN6, COA6, COMT, COX4I1, COX7A2, COX7B, CPB2, CPNE8, CRB3, CREG1, CRYBG2, CSF3, CSTA, CSTB, CTSC, CTSE, CTSH, CXCL1, CXCL17, CXCL2, CXCL3, CXCL5, CXCL8, CXCR1, CXCR2, CYB5A, CYP2C18, CYP4B1, CYP4F11, CYP4F3, CYP51A1, CYSRT1, CYSTM1, DBI, DDX3Y, DEFB1, DENND2C, DERA, DESI1, DHCR24, DHRS3, DHRS9, DKK1, DMBT1, DMKN, DNAJB1, DNASE1L3, DSTN, DTD2, DUOX1, DUOXA1, DUOXA2, DUSP1, EBPL, EDN1, EEF1A1, EEF1B2, EFNA1, EIF5A, EMC3, EMC7, EMP1, EMP2, ENTPD3, EPAS1, EPHA2, EPHX1, EPS8, EREG, ETFB, EVA1C, F11, F2RL1, F3, FABP4, FABP5, FAM3D, FAM89A, FCER1A, FCGR3B, FCN3, FGA, FGFBP1, FGG, FIS1, FLRT3, FOLR1, FOLR3, FOSL1, FOXQ1, FTH1, FTL, FUT3, FXYD3, G6PD, GALNT3, GBP6, GCHFR, GCLM, GHITM, GJB3, GJB5, GJB6, GKN2, GLUD1, GNA15, GNAI1, GPD1, GPR87, GPRC5A, GPX1, GPX2, GPX3, GSDMC, GSKIP, GSR, GSTA1, GSTM3, GSTO1, GSTO2, GSTP1, GULP1, H2AC6, HACD1, HAS3, HBA1, HBA2, HBB, HBEGF, HCAR2, HCAR3, HIGD1A, HIGD1B, HINT1, HOPX, HP, HPGD, HPR, HSBP1L1, HSD17B2, HSD17B6, HSD17B8, HSDL2, HTATIP2, HYAL1, ID1, IDH1, IDI1, IFNGR1, IL18, IL1A, IL1RN, IL20RB, IL33, IL33R, IL36G, IMPA2, ITGA3, ITGB6, ITIH2, ITLN2, ITM2B, ITPRID2, KGD4, KLF4, KLF5, KLK10, KLK7, KPNA7, KRT13, KRT14, KRT16, KRT19, KRT4, KRT6A, KRT6B, KRT6C, KRTCAP3, KYNU, LAD1, LAMA3, LAMP3, LBP, LCN2, LDAF1, LDHD, LDLR, LGALS3, LGALSL, LGI3, LIPH, LRG1, LRRC4, LRRK2, LY6D, LYPLA1, LYPLAL1, MAL2, MALL, MAOA, MCEMP1, ME1, MED31, MET, MGST1, MGST2, MMP28, MPP7, MPZL2, MREG, MRPL14, MRPL54, MSLN, MSMO1, MSRB1, MT1X, MTHFS, MUC1, MUC21, MYC, MYL12A, MYL12B, MYL6, NAA20, NAMPT, NAPSA, NDFIP2, NDUFB1, NDUFB5, NIBAN2, NMB, NME2, NOP10, NPC2, NQO1, NRG1, NTS, NUDT12, NUDT8, ORM1, ORM2, ORMDL2, OSGIN1, OSTF1, P2RY2, P3H2, PAQR5, PCARE, PCSK9, PDZK1IP1, PEBP4, PERP, PF4, PFDN5, PGC, PGD, PI3, PID1, PIGR, PIR, PLA2G10, PLA2G1B, PLA2G4F, PLAAT2, PLLP, PLP2, PPA1, PPA2, PPARG, PPBP, PPP2R5A, PRDX1, PRDX5, PRRG4, PRSS22, PSCA, PTGR1, PTK6, PTP4A1, PYGL, RAB25, RAB27B, RAB38, RAB5IF, RAET1E, RAET1G, RASSF9, REEP6, RETN, RGS20, RHCG, RHOC, RHOD, RILP, RNF128, RNF13, ROS1, RPL10A, RPL12, RPL13, RPL14, RPL15, RPL24, RPL26, RPL27, RPL27A, RPL29, RPL31, RPL32, RPL34, RPL35, RPL35A, RPL36AL, RPL38, RPL39, RPL41, RPL5, RPL7A, RPL8, RPLP0, RPLP1, RPS10, RPS12, RPS13, RPS14, RPS15A, RPS16, RPS17, RPS18, RPS21, RPS27, RPS29, RPS3, RPS3A, RPS4Y1, RPS5, RPS6, RPS7, RPS8, RPS9, RPSA, RPSA2, RRAS, RS1, RSL24D1, S100A10, S100A11, S100A12, S100A14, S100A16, S100A2, S100A3, S100A4, S100A6, S100A7, S100A8, S100A9, S100P, SACK1A, SBDS, SCD, SCEL, SCGB1A1, SCGB3A1, SCGB3A2, SDC4, SDCBP2, SDHD, SDR16C5, SELENOT, SERF2, SERPINA1, SERPINA3, SERPINB1, SERPINB13, SERPINB2, SERPINB3, SERPINB4, SERPINB5, SERTAD1, SERTM1, SFN, SFTA2, SFTPA1, SFTPA2, SFTPB, SFTPC, SFTPD, SGK1, SGMS2, SH3RF2, SIAE, SLC15A2, SLC22A3, SLC25A5, SLC26A9, SLC34A2, SLC39A8, SLC40A1, SLC46A2, SLC51B, SLC6A14, SLC6A4, SLC7A11, SLCO1B3, SLPI, SMAGP, SOSTDC1, SOWAHC, SOX15, SOX7, SPR, SPRR1A, SPRR1B, SPRR2A, SPRR2D, SPRR2F, SPRR3, SPRYD7, SPTSSA, SQOR, SRD5A3, SRXN1, ST6GALNAC1, ST6GALNAC2, STEAP4, STN1, STOM, SULT1A1, SULT1A2, SULT2B1, SYPL1, TACSTD2, TALDO1, TBC1D2, TCN1, TFPI, TGM1, THBD, THRB, TIMM8B, TIMP4, TIPARP, TKT, TM4SF1, TM4SF19, TMBIM1, TMEM141, TMEM14C, TMEM256, TMEM87A, TMEM92, TMPRSS11D, TMSB10, TNFRSF12A, TNNC1, TOB1, TPD52L1, TPT1, TREM1, TRIM16, TRIM29, TRIM7, TSPAN1, TSPAN13, TSPAN7, TSPO, TST, TUBA4A, TXN, TXNDC17, TXNRD1, UGDH, UGT1A6, UGT1A9, UPK1B, UPK3B, UPP1, UQCR10, UQCRQ, VAMP8, VEGFD, VEPH1, VIPR1, VSIG2, WFDC12, WNT7A, WNT7B, ZFY, ZNF185

Column: mmc6.xlsx-G1_Negative-Names_of_the_transcripts_with_Gi1_-0_02
Caption: Table S6
Genes (411): ABCA4, ABCA6, ABCA8, ABCB1, ABCC2, ABO, ABTB3, ACE2, ACSM2A, ACSM5, ACY3, ADAMTS16, ADH1B, ADRA2C, AFMID, AGMAT, AIF1L, AJAP1, ALB, ALDH8A1, ALDOB, ALPK2, AMBP, AMN, AMPH, ANGPTL3, ANK2, ANKRD2, ANPEP, AOX1, APCDD1L, AQP2, AQP4, ARC, ASPA, ASS1, B3GNT3, BAIAP2L2, BBOX1, BCAS1, BCL2L15, BHMT, BHMT2, BICC1, C1QTNF7, C1S, CACNA2D3, CALB1, CAPN6, CASR, CATIP, CCDC148, CCDC160, CCDC178, CCDC181, CCN1, CDH2, CDHR5, CDO1, CFAP221, CFAP43, CFB, CHODL, CHRDL1, CHST9, CLDN10, CLDN14, CLDN16, CLDN2, CLIC5, CLMP, CLSTN2, CLTRN, CNNM1, COL26A1, COL27A1, COL4A5, COL4A6, COL9A2, CP, CPZ, CRABP2, CRHBP, CRIPTO, CSDC2, CUBN, CXCL1, CXCL12, CXCL14, CYP24A1, CYP2J2, CYP4A11, CYP4F3, CYP8B1, CYS1, DACH1, DCDC2, DCN, DDC, DDN, DDX25, DEPDC7, DES, DHDH, DIO1, DNAAF19, DNAAF3, DNAH5, DNAH7, DNAI4, DNAJC12, DNER, DOK5, DPEP1, DPP4, DPT, DPYS, DRC11, DTX1, DUSP9, DZIP1, DZIP1L, ECRG4, EDN2, EFHC2, EHF, ELF5, ENOX1, ENPP3, ENPP6, EPCIP, EPHA7, ERICH5, ESPN, EVA1A, EXOC3L4, EYA4, F11, FAM110C, FAM151A, FAM167A, FAM180A, FBLN1, FCAMR, FGFR3, FGFR4, FIGNL2, FLRT3, FMO1, FMO2, FMOD, FOLR1, FOSB, FOXA3, FOXQ1, FRAS1, FREM2, FTCD, FUT6, FXYD1, FXYD4, GABRB3, GABRP, GAL3ST3, GALNT14, GATM, GBA3, GFRA1, GGT1, GGTLC2, GIPC2, GJB1, GLDC, GLIS1, GLIS3, GLYAT, GLYATL1, GPC5, GPD1, GPM6A, GPRIN2, GREM1, GSTA1, GSTM3, GYG2, HABP2, HAO2, HAS2, HNF4A, HOGA1, HPD, HS6ST2, HUNK, IL1R2, IL33R, INAVA, IQUB, IRX2, IRX3, IRX5, IRX6, KCNH3, KCNJ1, KCNJ10, KCNJ12, KCNJ16, KCNJ3, KCNK10, KCNK3, KCNK5, KCP, KCTD16, KIF6, KL, KLHL14, KNG1, KRT19, KSR2, L1CAM, LAD1, LAMC2, LGALS2, LIX1, LMO3, LMX1B, LOXL4, LRP1B, LRP2, LRRC19, LRRK2, LRRN4, LUM, LYG1, MAB21L4, MAOB, MAPK15, MELTF, MEST, MFAP4, MGST1, MIOX, MISP, MMP7, MRGPRF, MT1F, MT1G, MT1H, MT1M, MTTP, MUC15, MYL3, MYO7B, NAPSA, NAT8, NCS1, NDNF, NEFL, NEGR1, NEK11, NELL1, NEU4, NPAS2, NPHS1, NPY5R, NR1H4, NRK, NTRK2, NUDT10, OGN, OLFM4, OVCH2, PACSIN3, PADI2, PALM3, PAPLN, PAPPA, PCDH9, PCK1, PDGFRA, PDZK1, PDZK1IP1, PHYHIPL, PI16, PIPOX, PKHD1, PKNOX2, PLA2R1, PLAU, PLXNA4, POF1B, PPP1R1A, PPP2R2B, PRIMA1, PRKCQ, PROC, PRODH, PROM1, PRR35, PRSS35, PRUNE2, PTGDS, PTGFR, PTGIS, PTH1R, PTH2R, PTPRO, RADX, RAMP1, RASAL1, RASL11B, RBP4, RBP5, RERGL, RGS7BP, RNF128, RNF182, RNF186, RSPH1, S100A1, S100A14, SALL1, SALL2, SAMD11, SBSPON, SCD5, SCN2B, SCNN1B, SCNN1G, SCTR, SERPINA1, SERPINA6, SERPINF2, SFRP1, SGIP1, SHH, SHISA3, SIM2, SLC12A1, SLC12A3, SLC15A2, SLC16A4, SLC16A9, SLC1A1, SLC22A17, SLC22A2, SLC22A3, SLC23A1, SLC28A1, SLC2A5, SLC34A2, SLC39A5, SLC3A1, SLC44A4, SLC44A5, SLC47A1, SLC47A2, SLC5A10, SLC5A12, SLC6A13, SLC7A13, SLC7A9, SLC9A3, SLITRK4, SLPI, SMTNL2, SOD3, SOSTDC1, SPNS2, SPON1, SRPX2, SULT2B1, SYNDIG1, SYT1, TACSTD2, TCF21, TDRD9, TGFA, TINAG, TLDC2, TMEM130, TMEM169, TMEM174, TMEM176A, TMEM176B, TMEM37, TMEM45B, TMPRSS4, TNNI1, TOX, TRIM29, TRIM55, TRIM6, TRPM3, TSPAN2, TYRP1, UGT1A6, UGT2B7, UMOD, UPB1, UPP2, USH1C, USP44, VGLL3, VTCN1, WNK4, WNT10A, WNT7B, WNT9B, XPNPEP2, ZNF385D, ZNF883

Column: mmc6.xlsx-G1_Positive-Names_of_the_transcripts_with_Gi1_0_01
Caption: Table S6
Genes (583): ABCG1, ABHD2, ABHD3, ACSBG1, ACSS3, ACTC1, ACVR1C, ADAM2, ADAMDEC1, ADAMTSL1, ADCY1, ADCYAP1, ADGRG1, ADM, ADRB1, ADRB2, AHCYL2, AKAP19, ALPK3, AMH, AMPD3, ANGPT1, ANKRD29, ANKRD30A, ANKRD9, ANO4, ANO5, APOC1, ARAP1, ARHGAP6, ARRB2, ARSJ, ART5, ASB11, ASB16, ASB5, ASCL1, ASCL4, ASF1B, ASPHD2, ASTN2, ATP13A5, ATP1A3, ATP2A1, ATP2B2, ATP6AP2, ATP6V0A4, ATP6V0C, ATP6V0D2, ATP6V1A, ATP6V1B1, ATP6V1G3, ATP8B4, AURKA, AVPR1A, B4GALNT3, B4GALT6, BAALC, BACE2, BAIAP2L1, BCAT1, BCO2, BIRC7, BMPR1B, BPIFA2, BSG, BSN, BUB1, C12orf75, C3orf18, C4BPB, C4orf51, C7orf57, C8G, CA12, CACNA1I, CACNB2, CADPS, CAMK2B, CAV2, CCBE1, CCDC134, CCDC28B, CCDC34, CCDC68, CCDC78, CCDC85C, CCDC9B, CCKAR, CCL18, CCNB2, CCNJL, CCRL2, CD164L2, CD22, CD9, CDCP1, CDH12, CDH22, CDK5R1, CDKN2A, CDT1, CELF5, CEND1, CENPF, CENPM, CENPU, CEP152, CERS4, CFTR, CHCHD10, CHRM1, CHST2, CKB, CKMT1A, CKMT1B, CKMT2, CKS2, CLCNKB, CLGN, CLNK, CNGB1, CNGB3, CNTNAP2, CNTNAP5, COCH, COLEC12, CORO7, COX6C, CPLX1, CPNE2, CPT1B, CPXM2, CR1L, CREB3L1, CRTAC1, CSGALNACT1, CSPG5, CTNNA2, CTSD, CTTNBP2, CYP11A1, CYP1A2, CYP3A7, CYTIP, DAB2IP, DACT1, DBF4, DCLK2, DDIT3, DEFB1, DGKI, DHCR7, DHRS2, DHRS7, DIRAS1, DLGAP5, DMRT2, DNTT, DOCK10, DOCK3, DOCK8, DRAXIN, DRD2, DSG2, DTNA, DUSP15, DUSP4, E2F1, E2F8, EBF2, EEIG1, ELAVL2, ELOVL4, ELOVL7, ENTREP1, EPDR1, EPS8, ERP27, EVI5L, EXPH5, F7, FA2H, FAM111B, FAM13C, FAM174B, FAM184B, FAM221B, FBN3, FBXO40, FGF14, FGF7, FGF9, FHDC1, FNDC5, FOXI1, FOXI2, FOXM1, FOXP1, FRMPD4, FUT1, GAB2, GABRD, GADD45G, GALNT17, GALNTL6, GALR1, GARIN5A, GAS2, GAS2L1, GASK1B, GCNT1, GCOM1, GDAP1L1, GFAP, GINS2, GJB7, GLCCI1, GLDN, GNA11, GNGT1, GNLY, GOLM1, GP6, GPD1L, GPNMB, GPR37, GPRC6A, GPRIN3, GPSM1, GPSM2, GRIK3, GRPR, GSDMC, GSTA3, GTSE1, H2AC25, HAGHL, HCAR3, HCN2, HEPACAM2, HEY1, HHATL, HRK, HS3ST2, HS6ST3, HSD11B2, HTRA4, IDH3A, IDO1, IGF1, IGSF9B, IL12B, IL18, INPP5J, INSYN1, IQGAP2, IRS2, ITGA6, ITIH1, ITPKA, ITPR2, ITPRIPL2, KATNAL2, KBTBD12, KCNC1, KCNG1, KCNJ11, KCNN1, KCNQ5, KIF13B, KIF20A, KIF21A, KIF4A, KIT, KLHDC7B, KLHL3, KLK1, KLK15, KLK2, KLK3, KLK4, KNDC1, KRTAP5-1, KRTAP5-2, KRTAP5-3, KRTAP5-7, KRTAP5-8, LAMA4, LAMB4, LGALS3, LGMN, LHX9, LIMA1, LIN7A, LOC728743, LONRF1, LOXHD1, LPCAT3, LRAT, LRFN2, LRFN5, LRRC14B, LRRC31, LRRTM1, LYSMD2, MAB21L3, MACIR, MAFA, MAG, MAP1B, MB, ME3, MELK, MET, MKI67, MLIP, MMP24, MND1, MOB1B, MOG, MS4A14, MT3, MTUS2, MUC20, MUC4, MUCL1, MYBL1, MYBL2, MYO10, MYO16, MYO1H, MYRIP, NALF2, NCALD, NCAPG, NCR3LG1, NECAB3, NEDD4L, NEURL1, NGFR, NINJ2, NKX6-1, NLGN4X, NLRC5, NMRK2, NPC1, NR2E3, NRG2, NRG3, NRG4, NRIP3, NRXN3, NSUN7, NTN1, NUPR1, NXPH4, ODAD2, ODAD3, ODAM, OGDHL, OLIG1, OR1L8, OR1N1, OTC, OTUD7A, OXGR1, PABPC4L, PACRG, PAK5, PAQR4, PARVB, PATL2, PBK, PCNX4, PDE11A, PDE1C, PDP1, PHKA1, PIP, PKDCC, PKIA, PKIB, PKMYT1, PLA2G3, PLA2G4D, PLA2G4F, PLA2G7, PLAAT4, PLAAT5, PLAGL2, PLCG2, PLEK2, PLEKHD1, PLLP, PMAIP1, POU2AF2, POU2AF3, PPFIBP2, PPM1L, PPP1R3C, PRB2, PRKAG2, PRKCD, PRLR, PRMT8, PRND, PRSS1, PSD2, PSD3, PSG3, PSG4, PSG5, PSG9, PTCHD4, PTPRJ, PVALB, PXK, PYY, RAB26, RAB27B, RAB3A, RAB3B, RALA, RASD2, RBPMS2, RCAN2, RCOR2, RGL4, RGS16, RHBG, RHCG, RHOXF2B, RIMS1, RIMS2, RNF175, RTL9, RTP2, RUNDC3A, SACK1F, SALL4, SAMD4A, SAPCD2, SC5D, SCD, SCG3, SCUBE2, SDCBP2, SDS, SEMA3C, SEMA3F, SERPINI1, SETMAR, SEZ6L, SFTPB, SHOC1, SIGLEC15, SIGLEC8, SIX1, SLC12A5, SLC16A11, SLC1A2, SLC24A2, SLC26A4, SLC26A7, SLC27A1, SLC29A4, SLC2A4, SLC35F3, SLC38A1, SLC38A8, SLC4A1, SLC4A5, SLC6A2, SLC6A8, SLC7A11, SLC9A2, SLIT2, SMIM24, SMOC1, SMTNL1, SNTB1, SPAG4, SPARCL1, SPINK1, SPINK7, SPIRE1, SPIRE2, SPMIP6, SPSB4, SPTBN4, SREBF1, SRRM3, ST14, ST3GAL1, ST3GAL6, ST7, ST8SIA5, STAB2, STAC2, STAP1, STIM1, STK32A, STK39, STXBP5L, STXBP6, SUSD3, SYCP2, SYNDIG1L, SYNGR3, SYT10, SYT13, SYT17, TAF7L, TANGO2, TARP, TBATA, TBC1D1, TBC1D14, TBX15, TESMIN, TESPA1, TFCP2L1, TG, THBS4, THRSP, THSD7B, TIMD4, TIPE3, TM7SF2, TMC5, TMEM101, TMEM117, TMEM120B, TMEM213, TMEM255A, TMEM33, TMEM38A, TMEM63C, TMEM74B, TMIE, TMPRSS11A, TMPRSS11D, TMPRSS2, TMPRSS7, TMPRSS9, TNNC2, TNNI3, TPPP, TPRG1, TPX2, TREM2, TRIM50, TRIM74, TRMT9B, TROAP, TRPC3, TSPAN5, TSPAN7, TTK, TTR, TUBB3, UAP1L1, UBE2C, UBE2QL1, UGT2B28, UHRF1, UNC5A, UNC80, UPP1, UTP20, VDR, VEGFB, VWA5B1, VWDE, VWF, YBX2, ZBTB47, ZDHHC23, ZFP57, ZG16B, ZNF219, ZNF536
